Paper: PMC6797807
Source: Rummagene, which extracts columns of genes from supplementary tables. Genes are given as human symbols even where the study used another organism, and not in the table's order.

Column: 41467_2019_12746_MOESM4_ESM.xlsx-WGS_indels-Unnamed_10
Caption: mutations in epigenetic modifiers DNMT3A (n = 6) and BCOR (n = 8) in 1**2**  Supplementary Data 2
Genes (265): PNKD, GDNF, STXBP1, PTGER3, MTUS2, RARS1, DTNBP1, CHD9, SCFD2, TP73, BMPR1B, LIMA1, TSPAN6, SNX9, RNF19A, PAM, ANKRD34B, DOCK11, FAM47A, PELI1, HGD, KCNH5, WDR25, TGFBR1, MT4, ZNRF3, CSMD3, HSPG2, SHLD1, ZC3H14, KCNA6, LIN54, LTAP1, UBE2N, LNX2, NAALADL2, ARL5B, LMBR1, NTF3, PPP2R2C, EXOC4, PAK3, NDRG1, DST, SESN2, FRMPD2, ANKRD29, FLT1, PSMD13, NFYC, CUL5, TENM1, CYP2J2, NBEA, SMU1, COL11A1, RNF130, SLC41A2, DCC, SRRM4, RAP1GDS1, KCNK12, SKAP1, TMEM132C, OR2AK2, FGD1, MYT1L, SSH2, SNX6, ADGRB3, NELL1, STAG1, TIGD4, ISM1, CHRM3, TOX, KCNQ1, ERN2, AOPEP, KLK15, EML5, HSPA13, DPP10, CLPTM1L, LSAMP, CNGB3, UNC5D, TUT7, ARHGEF38, TP53BP1, ERC2, DGKB, RASSF8, ALPL, GPC3, SSPN, SESTD1, RARB, ANKFN1, KDM4B, PIKFYVE, CTNND2, MRPS22, ASTN1, MCCC1, STK3, TSHZ3, PML, ST6GALNAC3, TSPAN5, ZFHX4, TTLL5, TMEM114, JMJD1C, SLIT3, SNAP91, CDH7, LIN28B, KIT, ADAR, TRDN, CDH12, BCKDK, ERICH3, SLC17A8, TRPC5, NRG2, TGM6, RILPL1, OTOP1, LIMD1, MPHOSPH10, CCSER1, ZNF703, TMEM35A, ERBB4, PTPRN2, PRKG1, CSMD1, ATF7, FAM9C, DNM2, KIF26B, SLCO4A1, CD96, DCLK1, BCOR, OSBPL1A, GSG1L, GAS7, RALYL, RAI1, RASSF4, SLC36A2, PAK5, CDK6, CDIN1, SDK1, MSRA, CHM, OR5D18, BIRC6, ADAM12, MARCHF5, NKAIN2, MAP3K19, IRF2, PTPRD, ANTXRL, MYH15, RORB, NMNAT2, NOL4, CNTNAP2, ASTN2, NFS1, DYTN, MARCHF1, MIPOL1, ALPK1, PCDH15, NR3C1, TRIM71, GABPA, SIAE, MRLN, CNIH3, PSMA1, HTR1F, CASZ1, CCSER2, PACS1, SMARCB1, VPS53, NFIB, TNPO3, MACROD2, THSD7B, ROCK1, MB, MSI2, KLHL29, COL26A1, FREM1, SYTL5, UCK2, TGFBR3, TNK2, PPIL2, PASD1, HS3ST4, NETO2, SORCS3, ADAMTS12, AGPAT4, KIF3B, C1R, PRDM9, KDR, SND1, PDS5A, DSG1, SEMA3A, CYP4X1, CDC14B, LCLAT1, IGF2BP2, LAMA2, TMTC2, TPO, CFAP299, GCNT1, GADL1, DCDC2C, TTLL4, MGRN1, WIPF3, TCF12, RIN3, REXO1, ALAD, GALNT10, LATS2, WNK3, SLC30A8, FBN2, HDX, DSCAML1, SLCO1B1, KRTAP2-3, COL15A1, TIAM2, CHRNB3, LMX1B, LGR5, DOCK5, TNFAIP3, BCAS3, IGSF22, TCP11L1, UBE2G1, REPS2, CNTN5, RABGAP1L, CTNNA3

Column: 41467_2019_12746_MOESM4_ESM.xlsx-WGS_rearrangements-gene1; 41467_2019_12746_MOESM4_ESM.xlsx-WGS_rearrangements-gene_id1
Caption: mutations in epigenetic modifiers DNMT3A (n = 6) and BCOR (n = 8) in 1**2**  Supplementary Data 2
Genes (5): IL1RAPL1, PRDM2, HLCS, ADAM22, UBE2G1

Column: 41467_2019_12746_MOESM4_ESM.xlsx-WGS_rearrangements-gene2; 41467_2019_12746_MOESM4_ESM.xlsx-WGS_rearrangements-gene_id2
Caption: mutations in epigenetic modifiers DNMT3A (n = 6) and BCOR (n = 8) in 1**2**  Supplementary Data 2
Genes (6): HLCS, PRDM2, ADAM22, IL1RAPL1, RGPD2, UBE2G1
